Paper: PMC7566847
Source: Rummagene, which extracts columns of genes from supplementary tables. Genes are given as human symbols even where the study used another organism, and not in the table's order.

Column: main.nxml--Gene_name
Caption: 6 genes (ADORA2A, KIAA1143, NAPEPLD, PARVG, TNFRSF10A, TSTD1) were gradually hypomethylated (Fig. 3C and **Table 3**)  The genes whose methylation levels gradually decreased from ANT to PVTT tissuesHCC-ANTTSTD1KIAA1143; KIF15NAPEPLDTNFRSF10AADORA2AADORA2A; ADORA2APARVG
Genes (5): ADORA2A, PARVG, TSTD1, NAPEPLD, TNFRSF10A

Column: mmc1.docx-1-Gene; mmc1.docx-2-Genes; mmc1.docx-3-Genes
Caption: Supplementary data 1
Genes (5): TNFRSF10A, PAK1, NHERF2, NDRG2, ZC3H3
